Paper: PMC13794973
Source: Rummagene, which extracts columns of genes from supplementary tables. Genes are given as human symbols even where the study used another organism, and not in the table's order.

Column: KEPI_A_2765623_SM1088.xlsx-expr_associated_AccG4-gene; KEPI_A_2765623_SM1086.docx-3-SEAT_gene
Genes (31): ABL1, AKT2, AKT3, BCL2, BTK, CDK6, DDR1, EGFR, EPHA2, EPHB4, ERBB2, FLT1, FLT3, FNTA, IGF1R, IKBKB, INSR, KIT, LCK, MDM4, NTRK1, NTRK2, NTRK3, PDGFRB, PIK3CB, PIK3CD, PIK3CG, PPM1D, PRKCB, PTPN6, SRC

Column: KEPI_A_2765623_SM1087.xlsx-Drug_Response-Target_gene
Genes (13): BCL2, CDK6, EGFR, EPHA2, ERBB2, IGF1R, IKBKB, INSR, KIT, PDGFRB, PIK3CD, PPM1D, SRC
